Paper: PMC6966438
Source: Rummagene, which extracts columns of genes from supplementary tables. Genes are given as human symbols even where the study used another organism, and not in the table's order.

Column: cancers-11-01984.nxml--Gene_Symbol
Caption: in the opposite direction; furthermore, the gene expression data suggest a suppression of apoptosis (**Table 1**)  Relative expression of RNA for apoptosis markers in sorafenib resistant HepG2S1 cells vs. parental HepG2 cells under normoxia determined by microarray *BAXBCL2BCL2L1BIRC3CASP2CASP3CASP8CASP9CASP10HRKPMAIP1PTPN13TNFRSF10B
Genes (13): BAX BCL2 BCL2L1 BIRC3 CASP10 CASP2 CASP3 CASP8 CASP9 HRK PMAIP1 PTPN13 TNFRSF10B
